Paper: PMC10184408
Gene lists read by software from the paper's tables and supplementary files (Rummagene). Names were converted to human gene symbols, whatever the organism studied; row order is not kept.

Column: 13048_2023_1182_MOESM1_ESM.docx-0-id
Caption: In order to visualize this study, a flow chart (Fig. **1**)  Additional file 1. Table S1. The list of m5c regulators. Figure S1 41. drugs had lower IC50 values in the high-risk group. Figure S2. The PPI network and GO analysis. (a) The PPI network. (b) Biological process analysis. (c) Cellular component analysis and molecular function analysis. Figure S3. In vitro experiments. (a)AC005562.1 are overexpressed in OC cell lines. (b) siRNA-3 significantly knocked down the AC005562.1 in A2780. (c) siRNA-2 significantly knocked down the AC005562.1 in SKOV3. (d,e) OC cell viability was evaluated with CCK-8 assays at 0, 24, 48, and 72 h post-transfection. *P < 0.05, **P < 0.01, ***P < 0.001
Genes (16): ALKBH1 ALYREF DNMT1 DNMT3A DNMT3B NOP2 NSUN2 NSUN3 NSUN4 NSUN5 NSUN6 NSUN7 TET2 TET3 TRDMT1 YBX1
